Paper: PMC8821918
Source: Rummagene, which extracts columns of genes from supplementary tables. Genes are given as human symbols even where the study used another organism, and not in the table's order.

Column: fcell-09-759354.nxml--Gene_name
Caption: hubs in each network was selected (represented with bigger circles in Figure 2 and **Table 1**)  Protein hubs identified in each integrative protein-protein interaction network: Slow Freezing (SF) and Rapid Freezing (RF). Node degree (computed in the respective network) and expression level (up or down) for each protein are indicated. Previous studies concerning expression levels of these proteins in conditions associated with poor-sperm quality are also indicated (studies were performed in human spermatozoa, except those where the specie is indicated). ZP, Zona Pellucida; N/A, not applicablePSMA2PSMA5PSMB1PSMB7PSMD1PSMD2PSMD3PSMC2PSMC3PSMD12PSMD7RPS28RPS19RPS27RPS13RPS12RPL30RPL10ARPLP1RPL27ARSA
Genes (21): ARSA PSMA2 PSMA5 PSMB1 PSMB7 PSMC2 PSMC3 PSMD1 PSMD12 PSMD2 PSMD3 PSMD7 RPL10A RPL27 RPL30 RPLP1 RPS12 RPS13 RPS19 RPS27 RPS28

Column: Table1.xlsx-Supplementary_Table_S1-Unnamed_3
Caption: Click here for additional data file
Genes (744): AASDHPPT ACAT2 ACE ACLY ACO1 ACP3 ACR ACRBP ACSBG2 ACTL6A ACTR1A ACYP1 ADAMTS1 ADH5 AGA AGFG2 AGO1 AHCY AIFM1 AIMP1 AKAP3 AKR1B1 AKR7A2 ALB ALDH1A1 ALDH1A2 ALDH6A1 ALDH9A1 ALMS1 ALOX15B AMDHD2 ANKEF1 ANPEP ANXA1 ANXA4 AP1M1 AP2A2 AP2S1 APCS APEH ARF1 ARF6 ARHGEF7 ARL4A ARMC12 ARPC2 ARRDC5 ARSA ART3 ASCC1 ATIC ATP5F1A ATP5F1B ATP5F1D ATP5MF-PTCD1 ATP5MG ATP5PB ATP5PD ATP5PF ATP5PO AZGP1 AZU1 BAG6 BBS7 BCAT2 BKGD BLMH BPNT1 BSPH1 CA2 CAB39L CABCOCO1 CABYR CALM1 CALR CAMK1 CAND1 CAP1 CAPN1 CAPN11 CAPZA1 CAPZA3 CARHSP1 CARS1 CAST CATSPER3 CCDC126 CCDC136 CCDC159 CCDC188 CCDC40 CCDC62 CCDC91 CCT2 CCT3 CCT4 CCT5 CCT6A CCT6B CCT7 CCT8 CD177 CEP135 CFAP144 CFAP184 CFAP300 CFAP45 CFAP58 CFAP65 CFAP68 CFAP90 CHKB CHMP4B CHMP6 CHORDC1 CIMIP2C CISD1 CKB CLK4 CLMN CLTA CLTC CLU CNDP2 COL11A1 COL18A1 COPG2 COPS4 COX20 COX4I1 COX5A COX5B COX6B1 COXFA4 CPB1 CPE CPPED1 CPT1B CPVL CRISP1 CRISP2 CSE1L CSNK1A1 CSNK1G3 CT45A3 CT47A1 CTSD CTSF CTSG CTSL CUL3 CUTC CYB5D1 CYB5R2 CYB5R3 CYC1 CYCS CYFIP2 CYLC2 CZIB DAZAP1 DBI DCAKD DCD DCPH1 DCTN1 DCTN2 DCTN4 DCTN5 DCUN1D1 DCXR DDOST DDT DDX4 DHPS DHRS11 DKKL1 DLAT DLST DNAH12 DNAI3 DNAJA2 DNAJA3 DNAJA4 DNAJB1 DNAJB11 DNAJB6 DNAJB8 DNALI1 DNASE1L1 DNPEP DPCD DPEP3 DPM1 DPP3 DPP7 DPY19L2 DRC10 DRC11 DRC3 DSP DYNC2LI1 DYNLL2 DYNLT1 ECH1 ECPAS EDIL3 EEF1G EEF2 EFCAB14 EFCAB6 EFHC2 EGFLAM EIF2B5 EIF2D EIF3A EIF3B EIF3D EIF3F EIF6 ELAPOR1 ELOC ELSPBP1 ENO1 EPHX2 EPRS1 EPS8L1 ERGIC3 ERMP1 ERO1B ERP29 ESD ESYT1 ETF1 FABP5 FAF1 FAM114A2 FAM170A FAM209B FAM78A FAM81B FARSA FARSB FBP1 FBXL8 FGGY FH FHL1 FKBP1A FKBP2 FKBP3 FKBP4 FN1 FSCN3 FSIP2 FTH1 FTMT FUCA1 FUNDC2 GAPDH GARS1 GART GATD3 GDE1 GDI1 GDI2 GFPT1 GGCT GGH GLB1L GLMN GLOD4 GLUD1 GMPR2 GNB2 GNPDA1 GNPDA2 GNS GOLT1B GORASP2 GOT1 GPC4 GPC6 GPI GPX4 GSDMD GSK3A GSK3B GSS GSTK1 GSTM3 GSTO2 GSTT1 H2AC7 H3-3B H4C1 HDDC2 HDHD2 HDLBP HEBP2 HIP1 HLA-B HMGB4 HNRNPA0 HNRNPA1 HNRNPA2B1 HNRNPC HNRNPD HNRNPF HNRNPH2 HNRNPL HPRT1 HS1BP3 HSF2BP HSP90AA1 HSP90B1 HSPA1A HSPA1L HSPA2 HSPA4 HSPA5 HSPA8 HSPBP1 HSPH1 HUWE1 HYOU1 IARS1 IDH1 IFT80 IL4I1 ILF3 IMMP1L IMMT IMPA1 INPP1 IPO4 IPO5 IQCF5 IRGC ISOC1 ISYNA1 KARS1 KGD4 KIFC3 KLHL10 KLK2 KLK3 KNSTRN KPNA2 KPNA3 KPNB1 KRT1 KRT10 KRT13 KRT14 KRT16 KRT4 KRT5 KRT6A KRT6B KRT78 KRT9 KXD1 LACTB2 LAMA5 LAMC1 LCN2 LDHA LDHB LDHC LEFTY1 LETM1 LGALS3BP LHPP LMNB1 LPCAT3 LPL LRRC28 LRRC37A2 LRRCC1 LSM8 LTF LYPLA1 LYZ LZTFL1 MAGEA4 MAN2C1 MANF MARCHF10 MDH1 MDH2 MDK MECR METAP2 MFF MMUT MNS1 MPC1L MPI MPO MPST MRPS7 MSMB MT-CO2 MT-ND3 MTMR12 MVD MYCBPAP MYDGF MYG1 MYH9 MYL6 MYO9B NAA11 NAA15 NAALAD2 NACA NAE1 NAGA NAGK NAMPT NANS NAP1L4 NAXD NAXE NCOR1 NDUFAF2 NDUFB8 NDUFS3 NEU3 NIBAN1 NIF3L1 NME1 NME5 NME7 NNT NPC2 NPEPPS NRDC NSDHL NSFL1C NUCLEOLIN NUDC NUDT3 NUDT5 NUP155 NUP188 NUP205 NUP210L NUP54 NUP62 NUP93 NUTF2 OAZ3 ODAD2 OLFM4 OXCT1 P4HB PA2G4 PABPC1 PAEP PAFAH1B3 PAICS PARK7 PARP14 PATE1 PATE4 PBK PCCB PCMT1 PDCD5 PDHB PDIA3 PDIA4 PDIA6 PEBP1 PEBP4 PFKP PGAM1 PGAM2 PGC PGD PGK1 PGK2 PGP PGRMC2 PHB2 PHGDH PHKG2 PITPNA PITPNM1 PKLR PKP1 PLA2G2A PLBD1 PLIN3 PMFBP1 POC1B PPEF1 PPFIA1 PPIB PPL PPP1R2 PPP1R7 PPP2R1A PPP2R5D PPP4C PPP4R1 PRCP PRDX4 PREP PRKACA PRKAR1A PRKAR2A PRKCSH PRKD1 PRMT5 PRSS37 PRSS54 PRTN3 PSMA1 PSMA2 PSMA3 PSMA4 PSMA5 PSMA6 PSMA8 PSMB1 PSMB10 PSMB2 PSMB3 PSMB4 PSMB5 PSMB6 PSMB7 PSMC1 PSMC2 PSMC3 PSMD1 PSMD12 PSMD2 PSMD3 PSMD4 PSMD7 PSME4 PSMF1 PTPA PTPMT1 PTTG1IP QARS1 QRICH2 RAB2A RAB3D RAB4A RAB4B RAB7A RAB8A RABAC1 RACK1 RAD23A RAD23B RAE1 RAF1 RAN RAP2B RARS1 RBX1 RDH16 RETN REXO2 RHOC RNASE12 RNASE13 RNF133 ROPN1 ROPN1B ROPN1L RPL10A RPL14 RPL22 RPL26 RPL27 RPL30 RPL4 RPL8 RPLP0 RPLP1 RPLP2 RPS10-NUDT3 RPS12 RPS13 RPS15A RPS19 RPS27 RPS28 RPS3A RPS4Y1 RSPH9 RUVBL1 RUVBL2 S100A9 SAMHD1 SAXO4 SCAMP3 SDF2L1 SDHB SDSL SEC61A2 SEC63 SEMG1 SEPHS1 SEPSECS SEPTIN4 SERPINB6 SERPINC1 SESN3 SH3GL1 SH3GLB1 SHMT1 SLC25A10 SLC25A11 SLC25A31 SLPI SMC3 SMCP SMPDL3B SNRNP70 SNX15 SNX9 SOD1 SORD SPA17 SPACA3 SPACA7 SPACA9 SPACDR SPAG6 SPAG9 SPANXA1 SPANXB1 SPATA18 SPATA3 SPATA33 SPATA4 SPATA6 SPCS2 SPEM1 SPEM2 SPESP1 SPINT3 SPMIP6 SPTBN2 SRI SRSF3 SSBP1 SSNA1 SSR3 SSRP1 STIP1 STK3 STK39 STOM STRN4 SULT2B1 SUN5 SURF4 SVIP TALDO1 TARDBP TBC1D24 TBCE TBCEL TCN2 TCP1 TCP11 TEKT1 TEKT2 TEKT3 TEKT4 TEKT5 TEKTL1 TEX101 TEX35 TGFBRAP1 TGM3 TGM4 TICAM2 TKFC TKTL2 TMEM205 TMEM222 TMEM231 TMEM239 TMEM258 TMEM53 TOM1 TOMM40 TOR2A TP53I3 TPD52 TPMT TPP2 TPPP2 TPST1 TRAF2 TRIM25 TRIM42 TSGA10 TSLIG3C TSN TTC21A TXNDC2 TXNRD1 UBA1 UBA3 UBA6 UBE2M UBE2V1 UBTD2 UCHL1 UCHL5 UGP2 UPF2 UQCRC2 USP14 USP4 USP7 VAC14 VARS1 VAT1 VCP VDAC2 VDAC3 VPS13A VPS4B VRK3 WARS1 WDR59 WFDC8 YBX1 YWHAE ZMYND12 ZPBP ZPBP2
